Gene lists read by software from the paper's tables and supplementary files (Rummagene). Names were converted to human gene symbols, whatever the organism studied; row order is not kept.

Genes (39): CCL5 CCR2 CCR7 CD14 CD19 CD3D CD4 CD40 CD40LG CD68 CD70 CD8A CD8B CTLA4 DPP4 FCER2 FCGR3A FOXP3 GZMA GZMB GZMH GZMK IKZF4 IL2RA KCNG1 KLRC2 KLRG1 LEF1 LTB MAL MKI67 MS4A1 NCAM1 PCNA RGS1 SELL SLC4A10 TCF7 VPREB1
Column: jciinsight-11-198590-s189.xlsx-SuppTable3-Unnamed_7; jciinsight-11-198590-s189.xlsx-SuppTable3-Unnamed_15; jciinsight-11-198590-s189.xlsx-SuppTable3-Unnamed_23; jciinsight-11-198590-s190.xlsx-Fig6E-features_plot

Genes (5): FABP1 OPN1MW PPARG TRPV2 TRPV4
Column: jciinsight-11-198590-s189.xlsx-SuppTable7-Unnamed_14; jciinsight-11-198590-s189.xlsx-Supp_Table11-Unnamed_14

Genes (89): ANGPT2 ANGPTL1 ANXA1 APP BAG6 BTLA C3 CCL17 CCL22 CCL3 CCL3L3 CCL5 CD274 CD40LG CD55 CD6 CD69 CD70 CD86 CD99 CLEC2B CLEC2D COL6A2 COL6A3 CSF1 CSF2 CXCL10 CXCL16 CXCL9 DLL3 ENTPD1 FASLG FCER2 GDF11 GZMA HLA-A HLA-B HLA-C HLA-DMA HLA-DMB HLA-DPA1 HLA-DPB1 HLA-DQA1 HLA-DQA2 HLA-DQB1 HLA-DRA HLA-DRB1 HLA-DRB5 HLA-E HLA-F ICAM1 ICAM2 IFNG IL15 IL16 IL2 IL7 INHBA JAM3 LCK LGALS9 LPAR1 LTA MICB MIF MPZL1 NAMPT NCAM1 NECTIN2 NECTIN3 PDCD1LG2 PECAM1 PLAU PPIA PTPRC PTPRM SELPLG SEMA4D SEMA6B SEMA7A SIRPG SPP1 TGFB1 TNF TNFSF10 TNFSF13B TNFSF14 TNFSF15 VEGFB
Column: jciinsight-11-198590-s189.xlsx-SuppTable8-Unnamed_3

Genes (78): ADGRE2 ADGRE5 ADORA2A ALCAM BSG C3AR1 CCR1 CCR4 CD22 CD226 CD27 CD28 CD38 CD4 CD40 CD44 CD47 CD72 CD74 CD8A CD8B CD99 CD99L2 CNR2 CSF1R CTLA4 CXCR3 CXCR6 FAS FLT1 FPR3 GP6 HAVCR2 ITGAL JAM3 KLRB1 KLRC1 KLRK1 LILRB1 LILRB3 LTBR MPZL1 MRC1 NCAM1 NCR3 NECTIN2 NOTCH1 NOTCH2 NR1H2 P4HB PARD3 PDCD1 PECAM1 PILRA PILRB PLAUR PLXNA4 PLXNB2 PLXNC1 PPARA PPARD PTGER2 PTGER4 PTPRC PTPRM RORA SDC4 SELL SORL1 SPN TIGIT TNFRSF10A TNFRSF10B TNFRSF13C TNFRSF14 TNFRSF1A TNFRSF1B TNFRSF25
Column: jciinsight-11-198590-s189.xlsx-SuppTable8-Unnamed_4

Genes (38): APP BTLA CD274 CD40 CD6 CD70 CD86 CD99 CRYGC ENTPD1 F11R FASLG FCER2 IL16 IL2 IL4 LCK LTA MIF MPZ NAMPT NCAM1 PDCD1LG2 PECAM1 PLAU PTPRC PTPRM SELPLG SEMA3F SIRPA SPP1 SULT2A1 TNF TNFSF10 TNFSF13B TNFSF14 TNFSF15 VEGFA
Column: jciinsight-11-198590-s189.xlsx-SuppTable8-Unnamed_9

Genes (125): AHCY BATF BATF3 BCL2 BRIP1 CCL3 CCND2 CDC45 CDC6 CDK4 CDK6 CDT1 CHEK1 CISH CKS1B CKS2 CSF1 CSF2 CTLA4 CTPS1 CYCS DCTPP1 DDIT4 DIAPH3 DNA2 DTYMK DUSP4 DUSP5 E2F1 EGR2 ENO1 EZH2 FASN FBXO5 FEN1 GZMB HIPK2 HSP90AB1 HSPD1 HSPH1 IFNG IL12RB2 IL18R1 IL2RA IL4I1 IL4R IMPDH2 IRF4 KLF2 KPNA2 LMNA LMNB2 LTA LTB MAD2L1 MAGOHB MAPKAPK3 MCM2 MCM4 MCM6 MTHFD2 MYL6B NAMPT NFKBIA NHP2 NME1 NME2 NXT1 ORC6 PAICS PCK2 PCNA PHGDH PKM PMAIP1 POLD2 PPIF PSAT1 PSMB5 PSME2 PTTG1 PYCR1 RAN RANBP1 RBBP8 RELB RRM2 SHMT2 SLC27A2 SLC39A8 SLC7A1 SNRPD1 SNRPE SNX9 SOCS1 SOCS2 SOCS3 SRM STMN1 STX11 SYNE3 TFRC TK1 TNF TNFRSF18 TNFRSF4 TNFRSF9 TNFSF14 TOMM40 TOP2A TPI1 TPM4 TRAF4 TUBA1B TUBG1 TXN TXNDC5 TYMP TYMS UCK2 UNG VDR XCL1 XCL2 ZNF267
Column: jciinsight-11-198590-s189.xlsx-Supp_Table9-Network_of_CBD-Regulated_Pathways_in_Effector-Memory_T_Cells; jciinsight-11-198590-s190.xlsx-Fig4D-name

Genes (1092): AARSD1 AATF ABCB4 ABCC4 ABCE1 ABCF1 ABCF2 ABI1 ABLIM1 ABR ABTB2 ACAP2 ACBD6 ACP5 ACSM3 ACTG1 ACTR3 ACYP2 ADAM17 ADAM28 ADCY3 ADD3 ADIPOR2 AGO2 AGPAT3 AHRR AIDA AIM2 AK2 AK6 ALCAM ALKBH2 ALOX5 ALOX5AP AMD1 AMN1 ANAPC16 ANGPTL1 ANK3 ANKRD33B ANKRD49 ANP32A ANXA2R AP3B1 APBB1IP API5 APOBEC3C APOBEC3D APRT ARF5 ARGLU1 ARHGAP15 ARHGAP24 ARHGDIB ARMC6 ART3 ASAH1 ASXL1 ATAD3A ATAD3B ATIC ATM ATOSA ATOX1 ATP11A ATP1B3 ATP5F1B ATP5F1E ATP5IF1 ATP5MF ATP5MG ATP5MJ ATP5MK ATP5PB ATP6V1G1 AVEN B4GALT3 BACH1 BAK1 BANK1 BATF BAZ1A BCAS4 BCL2L1 BIN1 BIRC3 BLMH BLNK BMS1 BNIP3L BOP1 BPNT2 BRD2 BRIX1 BSG BYSL BZW1 BZW2 C11orf98 C17orf58 C1QBP C1orf56 C6orf62 CACNA1A CALHM6 CALR CANX CAPG CAPRIN1 CARD16 CBX6 CCDC124 CCDC141 CCDC200 CCDC28A CCDC6 CCDC86 CCL22 CCL4 CCND2 CCR7 CCSER1 CCT2 CCT3 CCT5 CCT6A CCT7 CCT8 CD24 CD320 CD37 CD38 CD40 CD48 CD52 CD53 CD72 CD74 CD79B CD99 CDC123 CDC37 CDC40 CDC42SE1 CDK19 CDK4 CDK6 CDKN1A CEACAM21 CENPP CEP83 CFLAR CHCHD3 CHCHD6 CHERP CHMP5 CIAO2A CKLF CLEC16A CLECL1 CLN6 CLPB CLPTM1L CLUH CMSS1 CNBP COMMD1 COMMD6 COPS3 COPS9 COX17 COX20 COX5B COX6A1 COX6B1 COX6C COX7A2 COX7B COX7C COX8A COXFA4 CPED1 CREBRF CRIP1 CRTAP CSDE1 CSE1L CSF2 CTNNB1 CTPS1 CTSH CUL1 CXCL10 CXCL9 CXCR5 CYC1 CYCS DBI DBR1 DCAF13 DCK DCTPP1 DDB1 DDIT3 DDX10 DDX17 DDX19A DDX21 DDX23 DDX24 DDX31 DDX39A DDX39B DDX54 DDX60 DDX60L DENND5B DENR DHX33 DHX9 DKC1 DNAJA1 DNAJB11 DNAJC2 DNAJC7 DNPEP DNPH1 DOHH DOT1L DPH2 DPM3 DRAP1 DTX3L DUS3L DUSP2 DUSP4 DUSP5 DYNLRB1 DYNLT1 EAF2 EAPP EBI3 EBNA1BP2 ECE1 EED EEF1AKMT4 EEF1D EEF1G EEF2 EFCAB13 EFTUD2 EHD1 EIF1 EIF2AK2 EIF2B3 EIF2S1 EIF3A EIF3B EIF3I EIF3M EIF4A1 EIF4A2 EIF4A3 EIF4B EIF4E EIF4G1 EIF4G2 EIF4H EIF5 EIF5A EIF6 ELAC2 ELL ELOA ELOB EMP3 ENO1 EPRS1 EPSTI1 ERAP2 ERLIN1 ERP29 ESR2 ETF1 ETS1 ETV7 EVI2B EVL EXOSC2 EZH2 EZR FAM107B FARSB FASN FASTKD4 FAU FBL FBRS FBXW2 FCMR FCRL1 FCRL2 FCRL5 FCRLA FEM1A FH FILIP1L FKBP2 FKBP4 FLNA FMC1 FNDC3B FOXK2 FOXN3 FOXP4 FRY FSCN1 FTL FUBP1 FUS FXYD5 G3BP1 G6PD GABARAP GABARAPL2 GADD45GIP1 GARS1 GBP2 GBP4 GCC2 GCN1 GEMIN5 GFM1 GMFG GMPS GNG5 GNG7 GNG8 GNL2 GNL3 GOLGB1 GPATCH4 GPHN GPM6A GPN1 GPR132 GRAMD1B GRAMD1C GRHPR GRWD1 GSPT1 GSTO1 GTF2H5 GTPBP4 GTPBP6 GZMB H2AC6 H2AZ1 H3-3B H4C3 HACD4 HAPLN3 HBP1 HCST HDAC4 HDAC9 HDHD5 HEATR1 HINT1 HK1 HK2 HLA-A HLA-C HLA-DMA HLA-DOB HLA-DPA1 HLA-DPB1 HLA-DQA1 HLA-DRB1 HMOX1 HMSD HNRNPA0 HNRNPA1 HNRNPA2B1 HNRNPC HNRNPD HNRNPDL HNRNPF HNRNPH1 HNRNPK HNRNPM HNRNPR HNRNPU HSH2D HSP90AA1 HSP90AB1 HSP90B1 HSPA5 HSPA8 HSPA9 HSPD1 HUWE1 HVCN1 IARS1 ICAM1 ID2 ID3 IER3 IFFO2 IFI27L2 IFI35 IFI44 IFI44L IFI6 IFIT3 IFITM1 IFITM2 IFRD2 IFT25 IK IL12RB2 IL16 IL2 IL21R IL2RA IL7 ILF2 ILF3 IMP4 IMPDH1 IMPDH2 INPP5F IPO11 IPO4 IPO5 IPO7 IRAG2 IRAK1 IRF4 IRF7 ISG15 ISG20 ISOC2 ITGB2 ITM2B JAK1 JAZF1 JCHAIN JMJD4 JTB JUNB KCNN4 KIF3B KIF5B KLHL24 KPNA2 KRTCAP2 KSR1 L3MBTL2 LAMP3 LAMTOR4 LAT2 LCP1 LDHA LDHB LETM1 LILRB1 LIMD2 LMBRD1 LMNA LMNB2 LNPEP LONP1 LPCAT1 LPP LRP8 LRPPRC LRRC47 LRRC59 LRRK2 LSM6 LST1 LTB LTV1 LY86 LY96 LYAR LYL1 LYPLAL1 MACROD2 MAP3K20 MAP4 MAP7D1 MAPK13 MARCHF1 MARCHF3 MARCHF8 MARCKS MAT2A MBD2 MBD3 MBD5 MCM3 MCUB MDM4 MDN1 MED1 MEF2A MEF2C METAP1 METTL1 MFN1 MGAT2 MGLL MGST3 MICOS10 MITD1 MKNK2 MLST8 MMP24OS MPHOSPH8 MREG MRM2 MRPL12 MRPL3 MRPL4 MRPL52 MRPS18C MRPS35 MRPS7 MRTO4 MS4A1 MT-ATP6 MT-ATP8 MT-CO1 MT-CO3 MT-CYB MT-ND1 MT-ND2 MT-ND3 MT-ND4 MT-ND5 MT1X MT2A MTDH MTHFD1 MTHFD1L MTHFD2 MTIF3 MTLN MTMR4 MX2 MYBBP1A MYC MYL6 MYO1G N4BP1 N4BP2L2 NAA15 NAA38 NAGK NAMPT NASP NCAPH2 NCF1 NCK2 NCLN NCOA3 NCOR2 NDUFA2 NDUFA6 NDUFA7 NDUFB11 NDUFB2 NDUFB3 NDUFB4 NDUFC1 NELFB NELFCD NETO2 NFKB1 NFKB2 NFKBIA NFKBIE NIBAN1 NIFK NIP7 NLN NME1 NME2 NMI NOC2L NOL10 NOL11 NOL6 NOL9 NOLC1 NOM1 NOP10 NOP14 NOP16 NOP2 NOP56 NOP58 NPC2 NPM1 NR3C1 NR6A1 NSUN2 NT5C3A NT5DC3 NUB1 NUCLEOLIN NUDC NUDCD1 NUDT4 NUP153 NUP93 NUS1 OAS1 OCEL1 ODC1 ODF2L OLA1 OPA3 OST4 OTUD7B OXNAD1 P2RY14 P4HB PABPC1 PABPC4 PAICS PAIP2 PALM2AKAP2 PARK7 PARL PARP1 PARP15 PARP9 PATL2 PBX3 PCED1B PCMTD1 PCNX1 PDAP1 PDCD4 PDIA5 PDSS1 PET100 PFDN5 PFKFB3 PFKM PFKP PGAM1 PHB1 PHB2 PHF11 PIM3 PIN4 PINX1 PITPNB PKHD1L1 PKIG PKM PLAAT4 PLAC8 PLCG2 PLD6 PLEKHA2 PLK3 PMPCA PNO1 PNRC1 POLD2 POLD4 POLE3 POLR1A POLR1B POLR1C POLR1E POLR1G POLR2H POLR2L POLR3H POU2AF1 PPA1 PPAN PPAT PPDPF PPIF PPM1G PPM1K PPP1R14A PPP1R14B PPP5C PPRC1 PRAG1 PRDX4 PRDX5 PREB PRELID1 PREP PRKACB PRKAR1B PRKCE PRKDC PRMT1 PRMT5 PRPF31 PRPF40A PRRC2C PSENEN PSMA3 PSMA7 PSMB10 PSMB5 PSMB9 PSMC1 PSMC3 PSMC5 PSMD14 PSMD2 PSMD3 PSMD7 PSMD8 PSME1 PSMG4 PTBP1 PTGES2 PTPRC PUM3 PUS7 PYCARD PYHIN1 R3HDM2 RAB10 RAB11FIP1 RAB13 RAB4B RAB8B RABEPK RAC2 RACK1 RAD23B RALGPS2 RAN RANBP1 RANGAP1 RAPGEF1 RARS1 RASGRP2 RASSF3 RB1 RBCK1 RBM17 RBM19 RBM8A RBX1 RCL1 RCSD1 RELB RFK RFTN1 RIGI RILPL2 RIOK1 RIOK2 RIOX2 RIPOR2 RMDN3 RNASET2 RNF126 RNF181 RNF213 RNH1 RNPC3 ROMO1 RPA3 RPIA RPL11 RPL12 RPL13 RPL13A RPL14 RPL15 RPL19 RPL21 RPL22 RPL23A RPL26 RPL27 RPL28 RPL3 RPL30 RPL31 RPL32 RPL34 RPL35A RPL36 RPL36A RPL37 RPL37A RPL38 RPL39 RPL4 RPL41 RPL7 RPL7L1 RPL8 RPL9 RPLP0 RPLP1 RPLP2 RPP40 RPS10 RPS11 RPS12 RPS13 RPS14 RPS15 RPS15A RPS2 RPS21 RPS23 RPS24 RPS25 RPS27 RPS28 RPS29 RPS4Y1 RPS5 RPS8 RPSA RPTOR RRP1 RRP12 RRP1B RRP9 RRS1 RSL1D1 RSL24D1 RSRP1 RUNX3 RUVBL1 S100A10 S100A11 S100A4 S100A6 SAMD9 SAMD9L SAMSN1 SARAF SCARF1 SCFD2 SCIMP SCO1 SDF4 SEC61G SEC62 SELL SEM1 SEMA7A SEPTIN6 SERBP1 SESN3 SET SF3B2 SF3B3 SFPQ SH3BGRL SH3BGRL3 SHOC2 SIGIRR SIT1 SKAP2 SKIL SLAMF1 SLAMF6 SLC16A1 SLC25A3 SLC25A33 SLC25A6 SLC35F2 SLC38A1 SLC39A1 SLC39A14 SLC43A3 SLC5A6 SLC7A5 SLCO4A1 SLFN12L SLFN5 SLIRP SMARCA4 SMG5 SMIM14 SMIM26 SNAPC4 SND1 SNED1 SNRPB SNRPD3 SNRPF SNRPG SNX10 SNX11 SNX2 SNX3 SOCS1 SOCS3 SON SP100 SP110 SP140 SRGAP2 SRGN SRI SRM SRP14 SRP68 SRP72 SRPK1 SRRM1 SRRM2 SRRT SRSF2 SRSF3 SRSF4 SRSF7 SSB SSRP1 STAP1 STAT2 STAT3 STAT5A STK17A STOML2 STRAP STX7 SURF6 SUSD3 SYF2 SYK SYMPK SYNCRIP SYNE2 SYPL1 TACC1 TALDO1 TAP1 TARS1 TBC1D5 TBL3 TCEA1 TCERG1 TCF4 TCOF1 TCP1 TET3 TEX14 TEX2 TFRC TGFB1 TGFBR2 THOP1 TIMM17A TIMM50 TIMM8B TIMM9 TKT TLR1 TLR10 TMA7 TMED3 TMEM123 TMEM154 TMEM156 TMEM256 TMEM258 TMEM263 TMEM41A TMEM63B TMEM65 TMSB10 TMX2 TNFAIP2 TNFAIP3 TNFAIP8 TNFRSF13C TNFRSF18 TNFRSF8 TNFSF14 TNIP1 TNIP2 TNPO2 TNRC6B TOMM40 TOMM7 TP53BP2 TPM3 TPP1 TRAF1 TRAF3 TRAF4 TRANK1 TRAP1 TRAPPC6A TRIM24 TRIM28 TRIP10 TRMT112 TRMT2A TRMT61A TRUB2 TSR1 TSTD1 TTC27 TTLL12 TUBA1C TUBB TUFM TXLNA TXN TXNDC5 TXNL4A TXNRD1 TYMP TZMP1 UAP1 UBA2 UBA52 UBALD2 UBB UBE2J1 UBE2M UBL4A UBL5 UCK2 UCP2 UQCR10 UQCRB UQCRQ URB1 URB2 USP12 USP36 USP9Y UTP14A UTP20 UTP6 UTY UXT VAC14 VAMP5 VARS1 VAV3 VCP VDAC2 VIM VOPP1 VPREB3 VPS13C WDR1 WDR12 WDR3 WDR43 WDR46 WDR74 WIPF1 XAF1 XPO5 XRCC5 XRCC6 XRN1 XXYLT1 XYLT1 YBX1 YBX3 YPEL3 YRDC YTHDF1 YWHAG ZBED2 ZBTB20 ZDHHC18 ZFP14 ZFP36 ZMAT1 ZNF622 ZNF804A ZPR1
Column: jciinsight-11-198590-s189.xlsx-Supp_Table10-Dual-Contrast_CBD_Modulation_Analysis_in_B_CD70hi_cells; jciinsight-11-198590-s190.xlsx-Fig5B-B_CD70hi

Genes (294): ABCE1 ABCF2 ABLIM1 ABTB2 ACP5 ACSM3 ADAM28 ADD3 AGPAT3 AHRR AK2 ALKBH2 ALOX5 ANGPTL1 ANKRD33B ARMC6 ART3 ATAD3A ATAD3B ATM ATOSA BATF BCAS4 BCL2L1 BIN1 BIRC3 BOP1 BYSL BZW2 C17orf58 C1QBP CALR CCDC124 CCDC86 CCL22 CCL4 CCND2 CCT2 CCT3 CCT5 CCT6A CD24 CD320 CD40 CD52 CD79B CDK4 CDK6 CDKN1A CEACAM21 CFLAR CLN6 CLUH CPED1 CSF2 CTPS1 CXCL10 CXCL9 CYC1 CYCS DCTPP1 DDX21 DHX33 DKC1 DNAJA1 DNAJB11 DNPEP DOHH DPH2 DUSP4 DUSP5 EBI3 EBNA1BP2 ECE1 EEF1AKMT4 EFCAB13 EIF2S1 EIF4A1 EIF4G1 EIF5A EIF6 ENO1 ESR2 EVI2B EZH2 FARSB FASN FCMR FCRL1 FCRL2 FCRL5 FCRLA FKBP4 FNDC3B FSCN1 GNG7 GNL2 GNL3 GPATCH4 GPM6A GRAMD1B GRAMD1C GRHPR GRWD1 GTPBP4 GZMB HAPLN3 HK2 HMOX1 HMSD HSP90AA1 HSP90AB1 HSP90B1 HSPA5 HSPA8 HSPD1 HUWE1 ICAM1 ID2 ID3 IER3 IFRD2 IL12RB2 IL16 IL2 IL21R ILF2 IMP4 IPO4 IPO5 IRAG2 ISOC2 KLHL24 KPNA2 KSR1 LCP1 LDHA LMNA LMNB2 LRP8 LRRC59 LY86 LYAR LYL1 LYPLAL1 MARCHF1 MARCKS MAT2A METTL1 MGLL MREG MRPL12 MRPL3 MRPL4 MRTO4 MTHFD1L MTHFD2 MYBBP1A MYC NAMPT NETO2 NFKB1 NFKB2 NFKBIA NIFK NIP7 NLN NME1 NME2 NOL6 NOLC1 NOP14 NOP16 NOP2 NOP56 NR6A1 NUCLEOLIN NUDC NUDCD1 OAS1 PAICS PDIA5 PFKP PHB1 PIM3 PINX1 PKM PLD6 PNO1 POLD2 POLR1E POLR1G POLR2H POLR3H PPA1 PPAN PPAT PPIF PPRC1 PRDX4 PRELID1 PRKCE PRMT1 PRMT5 PSMA7 PSMB5 PSMC3 PTGES2 PUM3 PUS7 PYCARD PYHIN1 RAN RANBP1 RANGAP1 RASGRP2 RFTN1 RIOK1 RNASET2 RPP40 RRP1 RRP9 RRS1 RUVBL1 S100A4 SCARF1 SCIMP SEMA7A SERBP1 SESN3 SIT1 SLAMF1 SLC16A1 SLC35F2 SLC39A14 SLC43A3 SLC5A6 SMIM14 SNAPC4 SNED1 SNX11 SOCS3 SRGN SRM SSRP1 STAT5A STOML2 STX7 SUSD3 TAP1 TBL3 TCP1 THOP1 TIMM17A TIMM50 TMEM154 TMEM156 TMEM63B TMEM65 TNFAIP2 TNFAIP3 TNFRSF13C TNFRSF18 TNFRSF8 TNFSF14 TNIP2 TNRC6B TOMM40 TP53BP2 TRAF1 TRAF4 TRIP10 TRMT61A TSR1 TTLL12 TUBA1C TUBB TXN TYMP UBALD2 UCK2 UCP2 URB2 USP12 UTP14A VARS1 VPREB3 WDR3 WDR46 XYLT1 YBX3 YPEL3 YRDC ZBED2
Column: jciinsight-11-198590-s189.xlsx-Supp_Table10-Unnamed_15; jciinsight-11-198590-s190.xlsx-Fig5B-Unnamed_13

Genes (12): ACP5 ALOX5 ATM BIN1 CD79B ESR2 GNG7 HMOX1 ID3 PRKCE PYCARD RASGRP2
Column: jciinsight-11-198590-s189.xlsx-Supp_Table11-Unnamed_7; jciinsight-11-198590-s190.xlsx-Fig5D-Up_regulated

Genes (278): AARSD1 ABCE1 ABTB1 ADAP1 ADD3 AK4 AKAP1 ALCAM ALKBH2 ANKRD37 ANTKMT APOLD1 AQP3 ATAD3A ATP8B4 B3GNT5 B4GALT2 BCAT1 BCL2A1 BCL2L1 BRIX1 BTN3A1 C16orf54 C1QBP C1orf162 CAD CARD16 CAVIN3 CCDC86 CCL20 CCND2 CCT6A CD109 CD200 CD226 CD79A CD8B CD96 CDC25C CDK19 CDKN2C CENPV CHN1 CHRNA5 CHST3 CLUH COL5A2 CRIM1 CTNNA1 CXCR4 CYP1B1 DAPK1 DCTPP1 DCUN1D5 DDX21 DDX31 DGAT2 DGKI DHX33 DKC1 DLC1 DOCK1 DOK5 DPH2 DUSP2 DUSP4 E2F5 EBNA1BP2 EDARADD EIF4A1 EIF4G1 EIF5A EIF5AL1 EPOP ETF1 EVI2B EXPH5 F5 FABP5 FAM174C FBXO43 FCMR FGFR1 FURIN FUT7 G0S2 GAL GALNT18 GCNT1 GKAP1 GOLIM4 GPATCH4 GPR155 GPSM2 GRAMD1B GRPEL1 GRWD1 GTPBP4 GZMB H2AC15 HBEGF HK2 HOPX HSD17B11 HSP90AB1 HSPBP1 HSPD1 ID2 IL18R1 IL2 IL2RA IMP4 INSM1 IPO4 ITPRIPL2 KCNK5 KIAA1217 KLHL24 KSR1 LAIR2 LDHA LHFPL6 LIME1 LPL LY9 LYAR MAK16 MAMLD1 MCOLN2 MFSD2A MPP7 MRPL12 MRTO4 MTHFD1L MUC1 MXD3 MYBBP1A MYOF NAIP NAMPT NCF1 NCS1 NDUFAF8 NFIL3 NFKB2 NHS NME1 NOC2L NOC3L NOL6 NOLC1 NOP14 NPW NR2F6 NSMF NUCB2 NUCLEOLIN ODC1 PAK1IP1 PALD1 PBXIP1 PDCD1 PDGFA PES1 PFAS PHB1 PHEX PIGW PIMREG PINX1 PIP5K1B PLAAT4 PLAGL2 PLCL1 PLD6 PNO1 PNPT1 POGLUT2 POLR3G POLR3H POP1 PPAN PPAT PPRC1 PRELID1 PRMT1 PRMT5 PRSS23 PUM3 PUS7 PVR RAB38 RAI14 RASGRP2 RBM43 RGS16 RGS6 RILPL2 RIOK1 RPF2 RPP40 RRP1 SACK1E SAMD4A SCARB1 SEMA7A SERINC5 SH2D2A SH2D3C SHC4 SIPA1L2 SIRPG SLC10A1 SLC25A19 SLC27A2 SLC39A8 SLC43A3 SLC5A6 SLC8A1 SLFN5 SLX9 SMIM10 SMIM14 SNAPC4 SNED1 SPHK1 SPNS3 SPON2 SPRED1 SRM STRIP2 SYTL3 TC2N TCEA3 TEAD4 TESC TESK2 TFRC TGFBR3L THBS1 TIMCC TIMM13 TIMM8A TMEM121 TMEM71 TMIGD2 TNFRSF9 TNS3 TOMM40 TPRG1 TRAF4 TRANK1 TRAP1 TSR1 TTLL12 TWNK UCK2 UNC13B URB2 UTP15 UTP20 VARS1 VDR WDR18 WDR3 WDR43 XCL1 XCL2 YPEL3 YRDC ZBED2 ZBTB20 ZC3H12C ZC3H6 ZMAT1 ZMYM1 ZNF35 ZNF593
Column: jciinsight-11-198590-s189.xlsx-Supp_Table12-Unnamed_15; jciinsight-11-198590-s190.xlsx-Fig5C-Unnamed_13

Genes (34): CCL5 CCR2 CCR7 CD14 CD19 CD3D CD4 CD40 CD40LG CD68 CD8A CD8B CTLA4 DPP4 FCER2 FCGR3A GZMA GZMB GZMH GZMK IKZF4 IL2RA KLRC2 KLRG1 LEF1 LTB MAL MKI67 MS4A1 NCAM1 PCNA RGS1 SELL TCF7
Column: jciinsight-11-198590-s189.xlsx-Supp_Table14-Unnamed_7

Genes (38): CCL5 CCR2 CCR7 CD14 CD19 CD3D CD4 CD40 CD40LG CD68 CD70 CD8A CD8B CTLA4 DPP4 FCER2 FCGR3A FOXP3 GZMA GZMB GZMH GZMK IKZF4 IL2RA KCNG1 KLRC2 KLRG1 LEF1 LTB MAL MKI67 MS4A1 NCAM1 PCNA RGS1 SELL SLC4A10 TCF7
Column: jciinsight-11-198590-s189.xlsx-Supp_Table14-Unnamed_15

Genes (27): CCL5 CCR7 CD3D CD4 CD40 CD40LG CD70 CD8A CD8B CTLA4 DPP4 FOXP3 GZMA GZMB GZMH IKZF4 IL2RA KLRG1 LEF1 LTB MAL MKI67 MS4A1 PCNA RGS1 SELL TCF7
Column: jciinsight-11-198590-s189.xlsx-Supp_Table14-Unnamed_23

Genes (42): CCL5 CCR2 CCR7 CD14 CD19 CD3D CD4 CD40 CD40LG CD68 CD70 CD8A CD8B CTLA4 DIAPH3 DPP4 DTL E2F7 FCGR3A FOXP3 GZMA GZMB GZMH GZMK IKZF4 IL2RA KCNG1 KLRC2 KLRG1 LEF1 LTB MAL MKI67 MS4A1 NCAM1 PCNA POLQ RGS1 SELL SLC4A10 TCF7 VPREB1
Column: jciinsight-11-198590-s190.xlsx-Fig2C-features_plot

Genes (10): CD99 GZMA HLA-E IFNG LTA MIF NAMPT PTPRC SEMA4D TGFB1
Column: jciinsight-11-198590-s190.xlsx-Fig4A-ligand

Genes (13): CD72 CD99 CD99L2 KLRC1 LTBR MRC1 PARD3 PLXNB2 PTGER2 PTGER4 TNFRSF14 TNFRSF1A TNFRSF1B
Column: jciinsight-11-198590-s190.xlsx-Fig4A-receptor

Genes (6): CD99 LTA MIF NAMPT PTPRC SEMA3F
Column: jciinsight-11-198590-s190.xlsx-Fig4A-pathway_name

Genes (16): APP CD55 CD99 COL6A3 ICAM1 ICAM2 IL2 IL7 LCK LGALS9 LTA NECTIN2 NECTIN3 PPIA TGFB1 TNF
Column: jciinsight-11-198590-s190.xlsx-Fig4B-ligand

Genes (11): ADGRE5 BSG CD226 CD44 CD74 CD99 P4HB PTPRC RORA TIGIT TNFRSF1B
Column: jciinsight-11-198590-s190.xlsx-Fig4B-receptor

Genes (12): APP CD99 HLA-E ICAM1 LGALS9 LTA MIF PPIA PTPRC SEMA4D TGFB1 TNF
Column: jciinsight-11-198590-s190.xlsx-Fig5A-ligand

Genes (13): BSG CD72 CD99L2 HAVCR2 KLRC1 MRC1 P4HB PLXNB2 PTGER2 PTGER4 SORL1 TNFRSF14 TNFRSF1B
Column: jciinsight-11-198590-s190.xlsx-Fig5A-receptor

Genes (7): APP CD99 LTA MIF PTPRC SEMA3F TNF
Column: jciinsight-11-198590-s190.xlsx-Fig5A-pathway_name

Genes (7): IL10 IL2 IL4 IL6 IL7 IL9 LTA
Column: jciinsight-11-198590-s190.xlsx-Fig7A-L-Cytokine

Genes (251): ACSM1 ADAM12 ADORA2A AK5 ALAS2 ANKRD55 ANLN ASPM ATP8B4 B3GALT2 BATF3 BDNF BNC2 BTLA C1QA C1QC CACNA1H CCL2 CCL3 CCL4 CCL5 CCR2 CCR3 CCR4 CCR7 CD14 CD19 CD1C CD27 CD34 CD38 CD3D CD4 CD40 CD69 CD79A CD79B CD83 CD86 CD8A CD8B CEACAM8 CEBPD CHL1 CLEC10A CLEC4C CLEC9A CNR1 CNR2 COL19A1 CPA5 CPNE7 CSF2 CSF3R CTLA4 CX3CR1 CXCL1 CXCL10 CXCL12 CXCL8 CXCL9 CXCR1 CXCR5 CXCR6 DCSTAMP DEPDC1 DLGAP5 DRD2 EBI3 EDAR EGF ELOVL4 ENPP3 EOMES FAAH FABP3 FABP5 FCER1A FCGR3A FCGR3B FCN1 FCRL1 FCRL6 FGF2 FOXP3 FPR3 GABRA1 GABRA2 GAL3ST4 GATA3 GLRA1 GLRA3 GLYATL1 GNLY GP1BA GPC2 GPR55 GPR83 GUCY1A1 GYPA GZMB GZMH GZMK H2AC11 HBA1 HBB HDC HGF HJURP HLA-DRA HTR2A ICA1 ICOS IFIT1 IFIT2 IFIT3 IFNG IFNGR1 IGFBP7 IKZF2 IL10 IL12A IL13 IL15 IL17A IL18 IL1A IL1RN IL2 IL21 IL22 IL23A IL26 IL27 IL2RA IL31 IL3RA IL4 IL5 IL5RA IL6 IL7 IL7R IL9 IRF4 IRF7 IRF8 ITGA2B ITGAM KCNG1 KCNQ1 KCNQ2 KCNQ3 KCNQ4 KCNQ5 KIF18B KIF20A KIF23 KIR2DL1 KIR2DL4 KIT KITLG KLRB1 KLRC2 KLRC3 KLRF1 KLRG1 KLRK1 LAG3 LDB2 LIF LINGO2 LTA LYZ ME1 MKI67 MMP28 MPO MS4A1 MZB1 NCAM1 NCR1 NGF NKG7 NOG NR4A1 NRCAM NT5E NXPH4 PADI4 PBK PCDH9 PDCD1 PDGFB PF4 PGF PLA2G7 PLCG2 PPARA PPARG PPBP PPP1R9A PRF1 PRG2 PROM1 PRSS35 PTPRC RASSF8 RBMS3 REG4 RGS1 RNASE1 RNF175 RORC RSAD2 RTKN2 S100B SDC1 SGCD SH2D1B SIRPA SLC22A23 SLC4A10 SLCO5A1 SSPN STYK1 SULT1B1 SYNPO TAFA2 TBX21 TCL1A TFEC THY1 TIGIT TLR7 TNF TNFRSF13B TPSAB1 TREM2 TRPA1 TRPM8 TRPV1 TRPV2 TRPV3 TRPV4 VEGFA VEGFD WIPF3 XBP1 XCR1 ZNF683
Column: jciinsight-11-198590-s190.xlsx-SuppFig3-features_plot

Paper: PMC12890486
